Paper: PMC8765667 (part 7 of 7)
Gene lists read by software from the paper's tables and supplementary files (Rummagene). Names were converted to human gene symbols, whatever the organism studied; row order is not kept.

Column: pbio.3001065.s012.xlsx-DEGs_Q_0_05_SCV_40C_Mck_37C-ID
Caption: 37 or 40°C derived from 3 independent donors (Figs 5 and S1–S4, S1 and S3–**S5 Data**)  RNA-Seq data analysis for Mck-treated or SCV2-infected respiratory tissues at 37°C and 40°C, respectively.Mck, mock; RNA-Seq, RNA sequencing; SCV2, SARS-CoV-2.(XLSX)  Click here for additional data file
Genes (1450): AACS, AADAC, AASDH, AASS, ABCA12, ABHD14B, ABHD3, ABHD6, ABI2, ABLIM2, ACADL, ACAP3, ACAT2, ACER2, ACOT2, ACRBP, ACSBG2, ACSF2, ACSL6, ACTG2, ACTR1B, ACTR6, ADAP2, ADCY10, ADGRB2, ADGRF3, ADH7, ADK, ADRM1, AFAP1L1, AFDN, AGFG2, AGMAT, AGR2, AGR3, AHDC1, AHSA1, AKAP17A, AKAP8L, AKR1A1, AKR1C1, AKR7L, ALAS1, ALDH16A1, ALDH3A1, ALDH3B2, ALG1, ALKBH3, ALKBH7, AMPD2, AMPD3, ANKK1, ANKRD24, ANKRD26, ANKRD65, ANXA8, AOC2, AOC3, AP1B1, AP1S1, AP3M1, AP3M2, AP5S1, APEH, APEX1, APRT, APTX, AQP3, AQP6, ARC, ARF5, ARFGAP1, ARFRP1, ARHGAP21, ARHGAP33, ARHGAP5, ARHGEF16, ARHGEF37, ARHGEF39, ARK2C, ARMC6, ARMCX2, ARMCX4, ARRDC1, ARRDC3, ARVCF, ASB9, ASIC1, ASL, ASMTL, ASPG, ASPM, ASPSCR1, ATAD5, ATG4D, ATP2A3, ATP2C1, ATP5F1A, ATP5F1D, ATP5PO, ATP6V0E2, ATR, AURKA, AURKB, AVIL, AVPI1, B3GNT2, B3GNT4, B4GALT2, BAD, BAG1, BAG2, BAG3, BANF1, BANP, BAP1, BAZ2B, BBLN, BCCIP, BCL7B, BCO2, BDNF, BICDL1, BIRC2, BIRC5, BLACAT1, BMI1, BMPR2, BORCS8, BPI, BPIFB1, BPNT2, BTBD8, BTG2, BTLA, BTNL8, BTRC, BUB1B, C11orf16, C11orf65, C15orf62, C16orf86, C19orf38, C1orf210, C1orf74, C2orf42, C2orf66, C4orf54, C9orf50, CA13, CA14, CACYBP, CALML5, CALR, CAMK2G, CAP2, CAPG, CAPN1, CAPN7, CAPNS1, CARD19, CASP8, CASS4, CATSPERE, CAVIN2, CBFB, CBLB, CBX4, CBX8, CC2D1B, CCDC106, CCDC117, CCDC150, CCDC159, CCDC194, CCDC80, CCDC9B, CCN1, CCN2, CCNA2, CCNB2, CCNE1, CCNH, CCNP, CCP110, CCT3, CCT4, CCT5, CCT6A, CCT6B, CD14, CD164L2, CD177, CD320, CD6, CDC25A, CDC42BPG, CDCA3, CDHR2, CDK9, CEBPZ, CEL, CENPO, CEP126, CEP162, CEP44, CEP55, CEPT1, CERT1, CES2, CES3, CETN3, CFAP263, CFAP410, CFAP73, CFAP96, CGAS, CGGBP1, CHCHD6, CHMP6, CHPF2, CHRNA9, CHST12, CHTF18, CIP2A, CIT, CKS2, CLASP1, CLASP2, CLCN6, CLDN1, CLDN12, CLDN15, CLDN22, CLDN3, CLEC18B, CLEC7A, CLIP4, CLK3, CLYBL, CNFN, CNGA3, CNIH2, CNTN5, CNTROB, COBL, COL25A1, COL9A2, COMMD4, COMMD9, COMP, COMT, COMTD1, COPE, CRB1, CREBZF, CREG1, CRELD1, CRISPLD1, CROCC, CRY1, CRYBG2, CRYZL1, CSNK1A1, CTDSP2, CTNNBIP1, CTSD, CTU1, CX3CL1, CXCL10, CYB561A3, CYB5R1, CYBA, CYC1, CYP27A1, CYP2E1, CYP2W1, CYP4F12, CYP4F3, D2HGDH, DAAM1, DAGLA, DBNDD1, DCAF16, DCAF4L1, DCPS, DCTN2, DCTN3, DCUN1D1, DDB2, DDHD2, DDX54, DDX6, DDX60L, DEDD2, DEGS2, DELE1, DENND3, DENND4A, DEPDC1B, DEPDC5, DERL2, DFFA, DGCR6L, DGKH, DHCR7, DHX34, DIAPH3, DIPK1A, DMBT1, DNAJA1, DNAJA4, DNAJB1, DNAJB12, DNAJB4, DNAJB9, DNAJC17, DNAJC4, DNASE1, DNASE1L2, DNASE1L3, DNASE2, DOK2, DONSON, DRC3, DROSHA, DSE, DUS1L, DUSP2, DUSP5, DYNLL2, DYNLRB2, DYNLT4, DYRK2, E2F1, E2F5, E2F7, EBP, ECM2, ECT2L, EDN2, EED, EEF2, EFCAB13, EFCAB7, EFHC2, EFNA5, EGR2, EGR3, EID3, EIF2AK2, EIF4A2, EIF4EBP1, EIF6, ELF3, ELMO3, ELP6, EMSY, ENDOD1, ENO1, ENOX1, EOGT, EOLA2, EPN2, EPN3, EPPIN, EPS15, EPS8, EPSTI1, ERCC1, ERG28, ERICH6, ERMAP, ERN2, ERP44, ERRFI1, ESAM, ESPL1, ESPN, ESRRA, ETNK1, ETNK2, EVA1B, EVC2, EVI5, EVPL, EXD3, EXO1, EXOC3, EXOSC4, EXPH5, FAAP100, FADS1, FADS2, FAHD2A, FAIM2, FAM107A, FAM117A, FAM216A, FANCI, FANCL, FARSA, FASN, FASTKD4, FBRSL1, FBXL15, FBXO2, FBXO39, FBXO4, FBXO44, FBXW5, FBXW9, FCHO1, FCN3, FDPS, FEN1, FERMT3, FERRY3, FGF18, FGFR1OP2, FGFRL1, FHIP1B, FIBP, FIS1, FKBP3, FKBP4, FLACC1, FLYWCH1, FNBP1, FNBP1L, FNDC3A, FOCAD, FOLR1, FOXJ1, FOXP1, FOXRED1, FPGS, FPGT-TNNI3K, FRA10AC1, FRMD8, FTCD, FUCA2, FUOM, FUT3, FUT6, FUT8, FXR1, FZD10, G6PC3, G6PD, GABPA, GABPB2, GAL3ST1, GALM, GALNT12, GALNT18, GAPDH, GCC2, GCHFR, GCNA, GCNT4, GDPD2, GEM, GFM2, GGT6, GGT7, GHDC, GHRL, GIN1, GINS4, GIPC1, GIPR, GJB5, GKAP1, GLB1, GLS, GLYCTK, GMPPB, GNAQ, GNB3, GNG5B, GOLGA4, GOLGA6L4, GOPC, GPBP1, GPER1, GPR162, GPR180, GPS1, GPX2, GPX8, GRIK5, GRK6, GRTP1, GSN, GSS, GTF3C2, GTF3C3, GTPBP3, GTSE1, H1-0, H2AC11, H2AC13, H2AC6, H2AC8, H2BC12, H2BC15, H2BC21, H2BC4, H2BC5, H2BC6, H2BC7, H2BC8, H2BC9, H3-3A, H3C10, H3C6, H3C8, H4C4, H4C8, HACL2, HCFC1R1, HDAC3, HEATR6, HELLS, HEMK1, HERC4, HERC5, HGFAC, HHATL, HIBCH, HIF1A, HIF3A, HJURP, HK1, HLF, HMCN2, HMGA1, HMGB2, HNRNPC, HNRNPH3, HOOK2, HOOK3, HP1BP3, HPRT1, HROB, HSBP1, HSF4, HSP90AA1, HSP90AB1, HSP90B1, HSPA4, HSPA4L, HSPA5, HSPA6, HSPA8, HSPD1, HSPE1, HSPH1, HTR3D, HYAL2, ICAM2, IDH3G, IER2, IFI44L, IFIT1, IFIT2, IFIT3, IFNL1, IFT27, IGF2BP3, IGIP, IGSF10, IL11, IL12A, IL16, IL17RE, IL22RA1, INAVA, INCENP, INTS6, INTS8, INTU, IQGAP3, IRF2BPL, IRF7, IRS2, ISCA1, ISG15, ISOC2, ITGA10, ITGAL, ITGB3, ITPRIP, JAKMIP3, JMJD8, JMY, JSRP1, JUNB, KANSL1L, KANSL3, KAT2A, KCND1, KCNJ14, KCNK5, KCTD6, KDM8, KIAA0753, KIAA1614, KIF18B, KIF20A, KIF22, KIF23, KIF27, KIF2C, KIFC3, KITLG, KLHDC8A, KLHL12, KLHL21, KLK5, KLKB1, KLRD1, L3HYPDH, LANCL2, LAPTM5, LARP4, LARP6, LBH, LCA5L, LCK, LCLAT1, LEPR, LETM2, LIFR, LIMK2, LIPC, LIPT1, LLPH, LMAN2L, LMF1, LMO2, LMOD1, LOC122455342, LPCAT3, LRCH4, LRIF1, LRRC15, LRRC36, LRRC39, LRRC8E, LRRCC1, LRRIQ1, LSMEM1, LTBP1, LURAP1, LYNX1, LYPD3, LYRM1, LYRM7, LZTS3, MAFG, MAGED1, MAGEF1, MAGI3, MAK, MAL, MAMDC4, MAN2B1, MAN2C1, MANF, MAP1LC3B2, MAP2K6, MAP3K12, MAP3K20, MAP3K8, MAPK14, MAPK3, MAPK8IP3, MARCHF9, MARCKS, MBD6, MBNL2, MCF2L2, MCM2, MCM4, MCM5, MCMDC2, MCRS1, MCU, MDH2, MDN1, ME2, MECR, MEFV, METTL21A, METTL25, METTL27, MFSD1, MFSD12, MFSD2A, MFSD2B, MGA, MGAT3, MIA3, MIB1, MIER1, MIF4GD, MINDY2, MIOS, MIS12, MKI67, MKLN1, MKNK2, MLEC, MLST8, MMP13, MMP24OS, MMS19, MNS1, MPG, MPHOSPH6, MPHOSPH8, MPHOSPH9, MPPED1, MROH1, MRPL1, MRPL14, MRPL18, MRPL33, MRPL37, MRPL55, MRPS34, MSANTD2, MSH4, MSLN, MTA1, MTA3, MTERF1, MTFR2, MTHFD1, MUC1, MUC15, MVD, MVK, MX2, MYL6B, MYO15B, MYO7A, MYOT, MZT2B, N4BP2L2, NAA15, NAA16, NAA40, NAF1, NAGLU, NAT2, NBEAL2, NCAPG2, NCAPH, NCBP1, NDUFA11, NDUFB10, NDUFB7, NDUFB8, NDUFC2, NDUFS7, NDUFS8, NDUFV1, NEB, NEK10, NEK8, NEMF, NEURL2, NHLH1, NHP2, NIBAN3, NIPSNAP2, NKPD1, NLRX1, NMB, NME4, NMI, NMNAT2, NOL6, NOL8, NOP53, NOP58, NOXA1, NOXO1, NPAS1, NPC1L1, NPM2, NPR2, NPW, NR2E3, NR4A1, NRBP2, NRSN2, NSD3, NSMCE2, NSMCE4A, NT5C, NT5C2, NT5DC3, NUAK2, NUDT1, NUDT22, NUDT3, NUDT4, NUDT9, NUFIP2, NUP93, OAS1, OAS2, OASL, OBSL1, OGA, OGFOD1, OGT, OIT3, OMA1, OPLAH, OR2B6, OR51E1, OSBPL7, OSGIN1, OTUD4, OXA1L, OXGR1, P2RX4, P2RX6, P4HA1, P4HA2, PABPC3, PACSIN3, PAFAH1B3, PAIP2B, PALMD, PALS1, PAN2, PANX2, PAPOLA, PARP3, PBK, PC, PCBD1, PCBD2, PCCB, PCED1B, PCF11, PCGF5, PCIF1, PCMTD1, PCSK1N, PCSK7, PDE6A, PDHB, PDIA2, PDIA5, PDIA6, PDK1, PDS5A, PEMT, PER3, PEX10, PEX12, PEX14, PFKFB2, PGAM1, PGAP1, PGAP3, PGAP6, PGD, PGGHG, PGLS, PGP, PGPEP1, PGRMC2, PHAF1, PHB2, PHEX, PHF14, PHF7, PHIP, PHOSPHO1, PI3, PICK1, PIF1, PIGF, PIGL, PIH1D1, PIK3IP1, PIM1, PIMREG, PINK1, PIP, PIP5KL1, PIR, PKM, PKN2, PKNOX1, PKP4, PLA2G3, PLB1, PLCD1, PLD1, PLD2, PLD3, PLEKHD1, PLEKHJ1, PLIN4, PLOD3, PLPBP, PLTP, PLVAP, PLXNB3, PMEL, PMEPA1, PMF1, PMVK, PNKD, PNKP, PNPLA3, POGLUT3, POLE2, POLG2, POLK, POLL, POLQ, POLR3H, POMGNT2, POR, POU2AF3, POU6F1, PPID, PPME1, PPP1CA, PPP1R16B, PPP1R26, PPP1R7, PPP2R5E, PPP4R3B, PPP6R2, PRDM15, PRDM6, PRDX2, PREPL, PRICKLE2, PRKRIP1, PRPF38A, PRPH, PRR11, PRR22, PRR36, PRR5L, PRRG4, PRRT3, PSD4, PSMB5, PSMC3, PSPN, PTDSS1, PTGES2, PTGES3, PTPRQ, PTRHD1, PTTG1, PURA, PUS10, PXK, PXT1, PYCARD, QARS1, QPCTL, QPRT, QRICH2, R3HDM4, RAB13, RAB26, RAB34, RABAC1, RABEP2, RACK1, RAD51, RAD51AP2, RAD51D, RAD52, RAET1G, RALGDS, RALGPS2, RAMP1, RANBP10, RANBP2, RANGRF, RASAL3, RASD1, RASSF1, RASSF4, RASSF6, RB1CC1, RBBP5, RBBP6, RBM12B, RBM14, RBM15, RBM26, RBM27, RBM3, RBM42, RBM48, RC3H1, RCN3, RDH10, RDH12, REDIC1, REEP2, REN, RESF1, RFC3, RGS5, RGSL1, RHBDD2, RHBDD3, RHOT2, RHOV, RIPK4, RMND5A, RND2, RNF112, RNF126, RNF138, RNF169, RNF220, RNFT1, ROCK1, RPAP2, RPF2, RPGR, RPL13, RPL13A, RPL15, RPL28, RPL3, RPL41, RPL7A, RPLP1, RPLP2, RPRD2, RPS2, RPS27L, RPS6KB2, RPS6KL1, RPSA, RRM1, RRM2, RSKR, RSPH9, RUNX2, S100A13, S100A4, S100A6, S1PR4, SACK1E, SAMD15, SAT1, SATB2, SBF1, SCART1, SCGB2B2, SCN4B, SCNN1A, SCO2, SCOC, SCRN2, SDC4, SDR39U1, SEC11C, SEC62, SELENOO, SEMA4C, SEMA4G, SERP1, SERPINH1, SERPINI2, SGF29, SGMS2, SGSM2, SH3GLB2, SHISA8, SHMT2, SHROOM1, SIX5, SKIL, SLA2, SLC10A1, SLC10A6, SLC16A11, SLC18B1, SLC20A2, SLC23A1, SLC23A2, SLC23A3, SLC25A10, SLC25A12, SLC25A18, SLC25A25, SLC25A3, SLC25A45, SLC25A5, SLC25A6, SLC27A5, SLC28A3, SLC29A2, SLC2A1, SLC30A1, SLC33A1, SLC33A2, SLC35B2, SLC35E3, SLC36A4, SLC39A10, SLC3A1, SLC43A2, SLC46A1, SLC47A2, SLC4A11, SLC4A2, SLC5A3, SLC6A12, SLC6A6, SLC7A4, SLC7A5, SLF2, SLFNL1, SMAD6, SMARCA1, SMC4, SMCHD1, SMTNL2, SMYD3, SNAI3, SNAP23, SND1, SNRNP48, SNRPB, SNRPB2, SNX3, SORBS1, SOS1, SOWAHA, SPACA6, SPACA9, SPACDR, SPAG17, SPART, SPC24, SPDL1, SPDYC, SPEF2, SPG7, SPMIP3, SPMIP4, SPPL2B, SPR, SPRED3, SPSB3, SPTLC2, SPTSSA, SREBF1, SREK1, SRF, SRRM5, SRSF1, SRSF7, SSC5D, SSNA1, ST13, STAR, STAT6, STEAP4, STIP1, STK16, STN1, STX10, STX19, STX1B, SUGT1, SULT1A1, SUMO3, SUN2, SV2A, SWT1, SYT5, TAB1, TAF1, TAF12, TAF6L, TALDO1, TARBP1, TASP1, TBC1D10B, TBC1D8, TBCK, TBL1XR1, TBX4, TCEAL3, TCF25, TCF3, TCHH, TCN2, TCP1, TCP11L2, TEDC2, TENT4B, TENT5B, TFCP2, TFEB, TG, TGFB2, THAP2, THAP9, THNSL1, TIGD7, TIMM13, TKFC, TKT, TLR5, TM2D2, TMA7, TMCC2, TMED1, TMED3, TMEM109, TMEM129, TMEM134, TMEM160, TMEM170A, TMEM175, TMEM177, TMEM18, TMEM198, TMEM205, TMEM214, TMEM222, TMEM259, TMEM268, TMEM270, TMEM40, TMEM86A, TMEM87B, TMEM9, TMF1, TMOD4, TNFRSF18, TNFSF13B, TNNC1, TNNT2, TNPO2, TOB1, TOB2, TOGARAM2, TOMM20, TOMM20L, TOP1, TOP2A, TOR1AIP1, TOR2A, TOR4A, TP53I3, TPD52L1, TPPP, TRA2A, TRAF4, TRANK1, TRAP1, TRAPPC5, TRIB2, TRIM29, TRIM52, TRIML2, TRIOBP, TRMT10A, TRMT11, TRMT112, TRMT13, TROAP, TRPM3, TSC22D3, TSPAN13, TSPO, TSPYL4, TTC17, TTC21B, TTC39A, TTF1, TTYH3, TUBAL3, TUBB1, TUBE1, TUFT1, TXLNG, TXNRD1, TXNRD2, TXNRD3, TYMP, TYW5, U2SURP, UBAP1L, UBE2B, UBE2D1, UBE2D3, UBE2U, UBN2, UBQLNL, UBR2, UBTD1, UBXN6, UCN2, UGT1A1, UHRF1, ULBP1, UQCRC1, UROD, USP45, UTP6, UVSSA, VASH2, VASP, VEGFB, VILL, VIRMA, VMA22, VPS18, VPS51, VSTM5, VWCE, VWF, WBP1, WDR13, WDR35, WDR45, WDR6, WDR62, WDR77, WDR87, WFDC11, WFDC2, WFIKKN1, WFS1, WHRN, WIPI1, WNK1, WNT9A, WSB1, WWC3, XAF1, XPO1, YIF1B, YJEFN3, ZBED8L, ZBP1, ZBTB1, ZBTB11, ZBTB16, ZBTB33, ZBTB41, ZBTB42, ZC3H12A, ZC3H13, ZC3H15, ZC3H8, ZC3HAV1, ZC4H2, ZCCHC2, ZDHHC17, ZDHHC19, ZDHHC8, ZFAND2B, ZFAND4, ZFP2, ZFP36L2, ZFYVE16, ZFYVE28, ZHX3, ZMYM1, ZMYM3, ZNF143, ZNF160, ZNF165, ZNF189, ZNF195, ZNF205, ZNF219, ZNF233, ZNF28, ZNF280D, ZNF329, ZNF334, ZNF335, ZNF337, ZNF358, ZNF37A, ZNF385C, ZNF397, ZNF420, ZNF428, ZNF432, ZNF441, ZNF471, ZNF473, ZNF493, ZNF510, ZNF513, ZNF518A, ZNF525, ZNF569, ZNF583, ZNF598, ZNF610, ZNF616, ZNF629, ZNF630, ZNF638, ZNF681, ZNF703, ZNF737, ZNF749, ZNF76, ZNF761, ZNF766, ZNF784, ZNF787, ZNF799, ZNF808, ZNF816, ZNF821, ZNF837, ZNF841, ZNF844, ZNF845, ZNF879, ZNF91, ZNRF1, ZSCAN26, ZSCAN4, ZWINT, ZXDC, ZZEF1

Column: pbio.3001065.s012.xlsx-DEGs_Q_0_05_SCV_40C_Mck_37C-NAME
Genes (1454): AACS, AADAC, AASDH, AASS, ABCA12, ABHD14B, ABHD3, ABHD6, ABI2, ABLIM2, ACADL, ACAP3, ACAT2, ACER2, ACOT2, ACRBP, ACSBG2, ACSF2, ACSL6, ACTG2, ACTR1B, ACTR6, ADAP2, ADCY10, ADGRB2, ADGRF3, ADH7, ADK, ADRM1, AFAP1L1, AFDN, AGFG2, AGMAT, AGR2, AGR3, AHDC1, AHSA1, AKAP17A, AKAP8L, AKR1A1, AKR1C1, AKR7L, ALAS1, ALDH16A1, ALDH3A1, ALDH3B2, ALG1, ALKBH3, ALKBH7, AMPD2, AMPD3, ANKK1, ANKRD24, ANKRD26, ANKRD65, ANXA8, AOC2, AOC3, AP1B1, AP1S1, AP3M1, AP3M2, AP5S1, APEH, APEX1, APRT, APTX, AQP3, AQP6, ARC, ARF5, ARFGAP1, ARFRP1, ARHGAP21, ARHGAP33, ARHGAP5, ARHGEF16, ARHGEF37, ARHGEF39, ARK2C, ARMC6, ARMCX2, ARMCX4, ARMCX5-GPRASP2, ARRDC1, ARRDC3, ARVCF, ASB9, ASIC1, ASL, ASMTL, ASPG, ASPM, ASPSCR1, ATAD5, ATG4D, ATP2A3, ATP2C1, ATP5F1A, ATP5F1D, ATP5PO, ATP6V0E2, ATR, AURKA, AURKB, AVIL, AVPI1, B3GNT2, B3GNT4, B4GALT2, BAD, BAG1, BAG2, BAG3, BANF1, BANP, BAP1, BAZ2B, BBLN, BCCIP, BCL7B, BCO2, BDNF, BICDL1, BIRC2, BIRC5, BLACAT1, BMI1, BMPR2, BORCS8, BPI, BPIFB1, BPNT2, BTBD8, BTG2, BTLA, BTNL8, BTRC, BUB1B, C11orf16, C11orf65, C15orf62, C16orf86, C19orf38, C1orf210, C1orf74, C2orf42, C2orf66, C4orf54, C9orf50, CA13, CA14, CACYBP, CALML5, CALR, CAMK2G, CAP2, CAPG, CAPN1, CAPN7, CAPNS1, CARD19, CASP8, CASS4, CATSPERE, CAVIN2, CBFB, CBLB, CBX4, CBX8, CC2D1B, CCDC106, CCDC117, CCDC150, CCDC159, CCDC194, CCDC80, CCDC9B, CCN1, CCN2, CCNA2, CCNB2, CCNE1, CCNH, CCNP, CCP110, CCT3, CCT4, CCT5, CCT6A, CCT6B, CD14, CD164L2, CD177, CD320, CD6, CDC25A, CDC42BPG, CDCA3, CDHR2, CDK9, CEBPZ, CEL, CENPO, CEP126, CEP162, CEP44, CEP55, CEPT1, CERT1, CES2, CES3, CETN3, CFAP263, CFAP410, CFAP73, CFAP96, CGAS, CGGBP1, CHCHD6, CHMP6, CHPF2, CHRNA9, CHST12, CHTF18, CIP2A, CIT, CKS2, CLASP1, CLASP2, CLCN6, CLDN1, CLDN12, CLDN15, CLDN22, CLDN3, CLEC18B, CLEC7A, CLIP4, CLK3, CLYBL, CNFN, CNGA3, CNIH2, CNTN5, CNTROB, COBL, COL25A1, COL9A2, COMMD4, COMMD9, COMP, COMT, COMTD1, COPE, CRB1, CREBZF, CREG1, CRELD1, CRISPLD1, CROCC, CRY1, CRYBG2, CRYZL1, CSNK1A1, CTDSP2, CTNNBIP1, CTSD, CTU1, CX3CL1, CXCL10, CYB561A3, CYB5R1, CYBA, CYC1, CYP27A1, CYP2W1, CYP4F12, CYP4F3, D2HGDH, DAAM1, DAGLA, DBNDD1, DCAF16, DCAF4L1, DCPS, DCTN2, DCTN3, DCUN1D1, DDB2, DDHD2, DDX54, DDX6, DDX60L, DEDD2, DEGS2, DELE1, DENND3, DENND4A, DEPDC1B, DEPDC5, DERL2, DFFA, DGCR6L, DGKH, DHCR7, DHX34, DIAPH3, DIPK1A, DMBT1, DNAJA1, DNAJA4, DNAJB1, DNAJB12, DNAJB4, DNAJB9, DNAJC17, DNAJC4, DNASE1, DNASE1L2, DNASE1L3, DNASE2, DOK2, DONSON, DRC3, DROSHA, DSE, DUS1L, DUSP2, DUSP5, DYNLL2, DYNLRB2, DYNLT4, DYRK2, E2F1, E2F5, E2F7, EBP, ECM2, ECT2L, EDN2, EED, EEF2, EFCAB13, EFCAB7, EFHC2, EFNA5, EGR2, EGR3, EID3, EIF2AK2, EIF4A2, EIF4EBP1, EIF6, ELF3, ELMO3, ELP6, EMSY, ENDOD1, ENO1, ENOX1, EOGT, EOLA2, EPN2, EPN3, EPPIN, EPS15, EPS8, EPSTI1, ERCC1, ERG28, ERICH6, ERMAP, ERP44, ERRFI1, ESAM, ESPL1, ESPN, ESRRA, ETNK1, ETNK2, EVA1B, EVC2, EVI5, EVPL, EXD3, EXO1, EXOC3, EXOSC4, EXPH5, FAAP100, FADS1, FADS2, FAHD2A, FAIM2, FAM107A, FAM117A, FAM216A, FANCI, FANCL, FARSA, FASN, FASTKD4, FBRSL1, FBXL15, FBXO2, FBXO39, FBXO4, FBXO44, FBXW5, FBXW9, FCHO1, FCN3, FDPS, FEN1, FERMT3, FERRY3, FGF18, FGFR1OP2, FGFRL1, FHIP1B, FIBP, FIS1, FKBP3, FKBP4, FLACC1, FLYWCH1, FNBP1, FNBP1L, FNDC3A, FOCAD, FOLR1, FOXJ1, FOXP1, FOXRED1, FPGS, FPGT-TNNI3K, FRA10AC1, FRMD8, FTCD, FUCA2, FUOM, FUT3, FUT6, FUT8, FXR1, FZD10, G6PC3, G6PD, GABPA, GABPB2, GAL3ST1, GALM, GALNT12, GALNT18, GAPDH, GCC2, GCHFR, GCNA, GCNT4, GDPD2, GEM, GFM2, GGT6, GGT7, GHDC, GHRL, GIN1, GINS4, GIPC1, GIPR, GJB5, GKAP1, GLB1, GLS, GLYCTK, GMPPB, GNAQ, GNB3, GNG5B, GOLGA4, GOLGA6L4, GOPC, GPBP1, GPER1, GPR162, GPR180, GPS1, GPX2, GPX8, GRIK5, GRK6, GRTP1, GSN, GSS, GTF3C2, GTF3C3, GTPBP3, GTSE1, H1-0, H2AC11, H2AC13, H2AC6, H2AC8, H2BC12, H2BC15, H2BC21, H2BC4, H2BC5, H2BC6, H2BC7, H2BC8, H2BC9, H3-3A, H3C10, H3C6, H3C8, H4C4, H4C8, HACL2, HCFC1R1, HDAC3, HEATR6, HELLS, HEMK1, HERC4, HERC5, HGFAC, HHATL, HIBCH, HIF1A, HIF3A, HJURP, HK1, HLF, HMCN2, HMGA1, HMGB2, HNRNPC, HNRNPH3, HOOK2, HOOK3, HP1BP3, HPRT1, HROB, HSBP1, HSF4, HSP90AA1, HSP90AB1, HSP90B1, HSPA4, HSPA4L, HSPA5, HSPA6, HSPA8, HSPD1, HSPE1, HSPH1, HTR3D, HYAL2, ICAM2, IDH3G, IER2, IFI44L, IFIT1, IFIT2, IFIT3, IFNL1, IFT27, IGF2BP3, IGIP, IGSF10, IL11, IL12A, IL16, IL17RE, IL22RA1, INAVA, INCENP, INTS6, INTS8, INTU, IQGAP3, IRF2BPL, IRF7, IRS2, ISCA1, ISG15, ISOC2, ITGA10, ITGAL, ITGB3, ITPRIP, JAKMIP3, JMJD8, JMY, JSRP1, JUNB, KANSL1L, KANSL3, KAT2A, KCND1, KCNJ14, KCNK5, KCTD6, KDM8, KIAA0753, KIAA1614, KIF18B, KIF20A, KIF22, KIF23, KIF27, KIF2C, KIFC3, KITLG, KLHDC8A, KLHL12, KLHL21, KLK5, KLKB1, KLRD1, L3HYPDH, LANCL2, LAPTM5, LARP4, LARP6, LBH, LCA5L, LCK, LCLAT1, LEPR, LETM2, LIFR, LIMK2, LIPC, LIPT1, LLPH, LMAN2L, LMF1, LMO2, LMOD1, LPCAT3, LRCH4, LRIF1, LRRC15, LRRC36, LRRC39, LRRC8E, LRRCC1, LRRIQ1, LSMEM1, LTBP1, LURAP1, LYNX1, LYPD3, LYRM1, LYRM7, LZTS3, MAFG, MAGED1, MAGEF1, MAGI3, MAK, MAL, MAMDC4, MAN2B1, MAN2C1, MANF, MAP1LC3B2, MAP2K6, MAP3K12, MAP3K20, MAP3K8, MAPK14, MAPK3, MAPK8IP3, MARCHF9, MARCKS, MBD6, MBNL2, MCF2L2, MCM2, MCM4, MCM5, MCMDC2, MCRS1, MCU, MDH2, MDN1, ME2, MECR, MEFV, METTL21A, METTL25, METTL27, MFSD1, MFSD12, MFSD2A, MFSD2B, MGA, MGAT3, MIA3, MIB1, MIER1, MIF4GD, MINDY2, MIOS, MIS12, MKI67, MKLN1, MKNK2, MLEC, MLST8, MMP13, MMP24OS, MMS19, MNS1, MPG, MPHOSPH6, MPHOSPH8, MPHOSPH9, MPPED1, MROH1, MRPL1, MRPL14, MRPL18, MRPL33, MRPL37, MRPL55, MRPS34, MSANTD2, MSH4, MSLN, MT-ATP8, MT-CO1, MT-CO3, MT-ND3, MT-ND6, MTA1, MTA3, MTERF1, MTFR2, MTHFD1, MUC1, MUC15, MVD, MVK, MX2, MYL6B, MYO15B, MYO7A, MYOT, MZT2B, N4BP2L2, NAA15, NAA16, NAA40, NAF1, NAGLU, NAT2, NBEAL2, NBL1, NCAPG2, NCAPH, NCBP1, NDUFA11, NDUFB10, NDUFB7, NDUFB8, NDUFC2, NDUFS7, NDUFS8, NDUFV1, NEB, NEK10, NEK8, NEMF, NEURL2, NHLH1, NHP2, NIBAN3, NIPSNAP2, NKPD1, NLRX1, NMB, NME4, NMI, NMNAT2, NOL6, NOL8, NOP53, NOP58, NOXA1, NOXO1, NPAS1, NPBWR1, NPC1L1, NPEPL1, NPM2, NPW, NR2E3, NR4A1, NRBP2, NRSN2, NSD3, NSMCE2, NSMCE4A, NT5C, NT5C2, NT5DC3, NUAK2, NUDT1, NUDT22, NUDT3, NUDT4, NUDT9, NUFIP2, NUP93, OAS1, OAS2, OASL, OBSL1, OGA, OGFOD1, OGT, OIT3, OMA1, OPLAH, OR2B6, OR51E1, OSBPL7, OSGIN1, OTUD4, OXA1L, OXGR1, P2RX4, P2RX6, P4HA1, P4HA2, PABPC3, PACSIN3, PAFAH1B3, PAIP2B, PALMD, PALS1, PAN2, PANX2, PAPOLA, PARP3, PBK, PC, PCBD1, PCBD2, PCCB, PCED1B, PCF11, PCGF5, PCIF1, PCMTD1, PCSK1N, PCSK7, PDE6A, PDHB, PDIA2, PDIA5, PDIA6, PDK1, PDS5A, PEMT, PER3, PEX10, PEX12, PEX14, PFKFB2, PGAM1, PGAP1, PGAP3, PGAP6, PGD, PGGHG, PGLS, PGP, PGPEP1, PGRMC2, PHAF1, PHB2, PHEX, PHF14, PHF7, PHIP, PHOSPHO1, PI3, PICK1, PIF1, PIGF, PIGL, PIH1D1, PIK3IP1, PIM1, PIMREG, PINK1, PIP, PIP5KL1, PIR, PKM, PKN2, PKNOX1, PKP4, PLA2G3, PLB1, PLCD1, PLD1, PLD2, PLD3, PLEKHD1, PLEKHJ1, PLIN4, PLOD3, PLPBP, PLTP, PLVAP, PLXNB3, PMEL, PMEPA1, PMF1, PMVK, PNKD, PNKP, PNPLA3, POGLUT3, POLE2, POLG2, POLK, POLL, POLQ, POLR3H, POMGNT2, POR, POU2AF3, POU6F1, PPID, PPME1, PPP1CA, PPP1R16B, PPP1R26, PPP1R7, PPP2R5E, PPP4R3B, PPP6R2, PRDM15, PRDM6, PRDX2, PREPL, PRICKLE2, PRKRIP1, PRPF38A, PRPH, PRR11, PRR22, PRR36, PRR5L, PRRG4, PRRT3, PSD4, PSMB5, PSMC3, PSPN, PTDSS1, PTGES2, PTGES3, PTPRQ, PTRHD1, PTTG1, PURA, PUS10, PXK, PXT1, PYCARD, QARS1, QPCTL, QPRT, QRICH2, R3HDM4, RAB13, RAB26, RAB34, RABAC1, RABEP2, RACK1, RAD51, RAD51AP2, RAD51D, RAD52, RAET1G, RALGDS, RALGPS2, RAMP1, RANBP10, RANBP2, RANGRF, RASAL3, RASD1, RASSF1, RASSF4, RASSF6, RB1CC1, RBBP5, RBBP6, RBM12B, RBM14, RBM15, RBM26, RBM27, RBM3, RBM42, RBM48, RC3H1, RCN3, RDH10, RDH12, REDIC1, REEP2, REN, RESF1, RFC3, RGS5, RGSL1, RHBDD2, RHBDD3, RHOT2, RHOV, RIPK4, RMND5A, RND2, RNF112, RNF126, RNF138, RNF169, RNF220, RNFT1, ROCK1, RPAP2, RPF2, RPGR, RPL13, RPL13A, RPL15, RPL28, RPL3, RPL41, RPL7A, RPLP1, RPLP2, RPRD2, RPS2, RPS27L, RPS6KB2, RPS6KL1, RPSA, RRM1, RRM2, RSKR, RSPH9, RUNX2, S100A13, S100A4, S100A6, S1PR4, SACK1E, SAMD15, SAT1, SATB2, SBF1, SCART1, SCGB2B2, SCN4B, SCNN1A, SCO2, SCOC, SCRN2, SDC4, SDR39U1, SEC11C, SEC62, SELENOO, SEMA4C, SEMA4G, SERP1, SERPINH1, SERPINI2, SGF29, SGMS2, SGSM2, SH3GLB2, SHISA8, SHMT2, SHROOM1, SIX5, SKIL, SLA2, SLC10A1, SLC10A6, SLC16A11, SLC18B1, SLC20A2, SLC23A1, SLC23A2, SLC23A3, SLC25A10, SLC25A12, SLC25A18, SLC25A25, SLC25A3, SLC25A45, SLC25A5, SLC25A6, SLC27A5, SLC28A3, SLC29A2, SLC2A1, SLC30A1, SLC33A1, SLC33A2, SLC35B2, SLC35E3, SLC36A4, SLC39A10, SLC3A1, SLC43A2, SLC46A1, SLC47A2, SLC4A11, SLC4A2, SLC5A3, SLC6A12, SLC6A6, SLC7A4, SLC7A5, SLF2, SLFNL1, SMAD6, SMARCA1, SMC4, SMCHD1, SMTNL2, SMYD3, SNAI3, SNAP23, SND1, SNRNP48, SNRPB, SNRPB2, SNX3, SORBS1, SOWAHA, SPACA6, SPACA9, SPACDR, SPAG17, SPART, SPC24, SPDL1, SPDYC, SPEF2, SPG7, SPMIP3, SPMIP4, SPPL2B, SPR, SPRED3, SPSB3, SPTLC2, SPTSSA, SREBF1, SREK1, SRF, SRRM5, SRSF1, SRSF7, SSC5D, SSNA1, ST13, STAR, STAT6, STEAP4, STIP1, STK16, STX10, STX19, STX1B, SUGT1, SULT1A1, SUMO3, SUN2, SV2A, SWT1, SYT5, TAB1, TAF1, TAF12, TAF6L, TALDO1, TARBP1, TASP1, TBC1D10B, TBC1D8, TBCK, TBL1XR1, TBX4, TCEAL3, TCF25, TCF3, TCHH, TCN2, TCP1, TCP11L2, TEDC2, TENT4B, TENT5B, TFCP2, TFEB, TG, TGFB2, THAP2, THAP9, THNSL1, TIGD7, TIMM13, TKFC, TKT, TLR5, TM2D2, TMA7, TMC6, TMCC2, TMED1, TMED3, TMEM109, TMEM129, TMEM134, TMEM160, TMEM170A, TMEM175, TMEM177, TMEM18, TMEM198, TMEM205, TMEM214, TMEM222, TMEM259, TMEM268, TMEM270, TMEM40, TMEM86A, TMEM87B, TMEM9, TMF1, TMOD4, TNFRSF18, TNFSF13B, TNNC1, TNNT2, TNPO2, TOB1, TOB2, TOGARAM2, TOMM20, TOMM20L, TOP2A, TOR1AIP1, TOR2A, TOR4A, TP53I3, TPD52L1, TPPP, TRA2A, TRAF4, TRANK1, TRAP1, TRAPPC5, TRIB2, TRIM29, TRIM52, TRIML2, TRIOBP, TRMT10A, TRMT11, TRMT112, TRMT13, TROAP, TRPM3, TSC22D3, TSPAN13, TSPO, TSPYL4, TTC17, TTC21B, TTC39A, TTF1, TTYH3, TUBAL3, TUBB1, TUBE1, TUFT1, TXLNG, TXNRD1, TXNRD2, TXNRD3, TYMP, TYW5, U2SURP, UBAP1L, UBE2B, UBE2D1, UBE2D3, UBE2U, UBN2, UBQLNL, UBR2, UBTD1, UBXN6, UCN2, UGT1A1, UHRF1, ULBP1, UQCRC1, UROD, USP45, UTP6, UVSSA, VASH2, VASP, VEGFB, VILL, VIRMA, VMA22, VPS18, VPS51, VSTM5, VWCE, VWF, WBP1, WDR13, WDR35, WDR45, WDR6, WDR62, WDR77, WDR87, WFDC11, WFDC2, WFIKKN1, WFS1, WHRN, WIPI1, WNK1, WNT9A, WSB1, WWC3, XAF1, XPO1, YIF1B, YJEFN3, ZBED8L, ZBP1, ZBTB1, ZBTB11, ZBTB16, ZBTB33, ZBTB41, ZBTB42, ZC3H12A, ZC3H13, ZC3H15, ZC3H8, ZC3HAV1, ZC4H2, ZCCHC2, ZDHHC17, ZDHHC19, ZDHHC8, ZFAND2B, ZFAND4, ZFP2, ZFP36L2, ZFYVE16, ZFYVE28, ZHX3, ZMYM1, ZMYM3, ZNF117, ZNF143, ZNF160, ZNF165, ZNF189, ZNF195, ZNF205, ZNF219, ZNF233, ZNF28, ZNF280D, ZNF329, ZNF334, ZNF335, ZNF337, ZNF358, ZNF37A, ZNF385C, ZNF397, ZNF420, ZNF428, ZNF432, ZNF441, ZNF471, ZNF473, ZNF493, ZNF510, ZNF513, ZNF518A, ZNF525, ZNF569, ZNF583, ZNF598, ZNF610, ZNF616, ZNF629, ZNF630, ZNF638, ZNF681, ZNF703, ZNF737, ZNF749, ZNF76, ZNF761, ZNF766, ZNF784, ZNF787, ZNF799, ZNF808, ZNF816, ZNF821, ZNF837, ZNF841, ZNF844, ZNF845, ZNF879, ZNF91, ZNRF1, ZSCAN26, ZSCAN4, ZWINT, ZXDC, ZZEF1

Column: pbio.3001065.s016.xlsx-Figure_2-Fig_2D
Caption: condition derived from a minimum of 3 independent biological experiments. Raw values presented in **S9 Data**  Underlying data used for quantitative analysis in this study.(XLSX)  Click here for additional data file
Genes (40): ACTB, B2M, BAG2, BAG3, CHMP2A, DEDD2, DNAJB1, EMC7, FKBP4, GAPDH, GPI, GUSB, HMBS, HPRT1, HSP90AA1, HSP90AB1, HSPA4, HSPA4L, HSPA5, HSPA8, HSPH1, LTAP1, MRPL18, PGK1, PPIA, PSMB2, PSMB4, PTGES3, RAB7A, REEP5, RPLP0, SDHA, SERPINH1, SNRPD3, ST13, TBP, TFRC, VCP, VPS29, YWHAZ

Column: pbio.3001065.s016.xlsx-Figure_6-Fig_6C_and_D
Genes (157): ADAM8, ADAR, AIM2, ARHGAP9, ASB9, B2M, BCL2, BIRC5, CCDC71L, CCR1, CD177, CD274, CENPE, CLEC7A, CSF1, CSF3, CXCL10, CXCL2, CXCL3, CYLD, DET1, DHX36, DHX58, DTX3L, EBI3, EGR1, EIF2AK2, EIF4A1, EPPIN, FBXO4, FBXW10, FBXW7, FOS, GBP1, GBP4, GBP5, GBP6, GCA, H3C12, HERC5, HERC6, HPSE, ICAM1, IFI35, IFI6, IFIH1, IFIT1, IFIT2, IFIT3, IFIT5, IFITM1, IFITM3, IFNL1, IFNL2, IL22RA1, IL2RG, IL32, IL37, IL6, IRAK2, IRF1, IRS2, ISG15, ISG20, ITGAM, ITPR1, JAK2, JUN, JUNB, KIF20A, KIF23, LAP3, LCK, LCP2, LGALS9, LIF, LNX1, LYN, MAP2K4, MAP2K6, MAP3K14, MAP3K8, MX1, MX2, MYC, MYD88, NAPA, NCF1, NEDD4, NFATC2, NFKB1, NFKB2, NFKBIA, NFKBIE, NLRC5, NUP153, OAS1, OAS2, OAS3, OASL, OSM, PDCD1LG2, PDK1, PELI1, PIK3AP1, PIM1, PLAU, PLAUR, PML, PRKCE, PSMC3, PSME4, PTGS2, PTPRB, RASGRP3, RBBP6, RELB, RICTOR, RIGI, RIPK2, RLIM, RNF111, RNF115, RNF126, RNF213, RORA, RSAD2, SEC24A, SERPINB10, SH2B3, SLAMF7, SMURF1, SOCS1, SP100, SQSTM1, STAT1, STAT2, TICAM1, TNFAIP3, TNFAIP6, TNFRSF9, TNFSF13B, TRIM14, TRIM21, TRIM22, TRIM25, TRIM38, TRIM5, TRPC1, TXNIP, UBC, UBE2L6, UBR4, ULBP1, USP18, WSB1, XAF1

Column: pbio.3001065.s016.xlsx-Figure_S2-Fig_S2C_and_D
Genes (164): ABCE1, ABL2, ADAM8, ADAR, AIM2, ARHGAP9, ARIH1, BATF, BCL2, BLNK, BTLA, C9, CASP1, CASP8, CBLB, CCR1, CD274, CD55, CGAS, CREBBP, CSF1, CSF3, CXCL10, CXCL2, CXCL3, CYLD, DHX36, DHX58, DTX3L, DUSP4, EEA1, EGR1, EIF2AK2, EIF4A1, FAF2, FBXW7, FOXO1, GBP1, GBP4, GBP5, GCA, H3C10, H3C12, H3C6, HERC5, HERC6, HSP90B1, HSPA5, HSPA6, ICAM1, ICAM2, IFI16, IFI27, IFI35, IFI6, IFIH1, IFIT1, IFIT2, IFIT3, IFIT5, IFITM1, IFITM3, IFNB1, IFNL1, IFNL2, IFNL3, IL10RA, IL18RAP, IL32, IL6, IL6ST, IRAK2, IRF1, IRF5, ISG15, ISG20, ITGAM, ITLN2, ITPR1, JAK2, JAML, JUN, LAP3, LCP2, LGALS9, LIFR, LNPEP, LNX1, MAP3K1, MAP3K14, MMP13, MMP25, MRC1, MT2A, MX1, MX2, MYD88, NCF1, NEDD4, NEDD4L, NFKB1, NFKB2, NFKBIA, NFKBIE, NLRC5, NUP153, OAS1, OAS2, OAS3, OASL, OSM, PDCD1LG2, PIK3AP1, PLAU, PLAUR, PML, PTGS2, RANBP2, RASGRP3, RBBP6, REL, RELB, RICTOR, RIGI, RIPK2, RLIM, RNF111, RNF144B, RNF213, RORA, RSAD2, SEC24A, SH2B3, SOCS1, SP100, SQSTM1, STAT1, STAT2, TAB3, TBK1, TG, TICAM1, TLR10, TLR3, TNFAIP3, TNFAIP6, TNFRSF9, TNFSF13B, TRIM14, TRIM21, TRIM22, TRIM25, TRIM36, TRIM38, TRIM5, TRIP12, TUBB3, TXK, UBA6, UBE2L6, USP18, USP47, XAF1, ZBP1
